Paper: PMC7999923
Source: Rummagene, which extracts columns of genes from supplementary tables. Genes are given as human symbols even where the study used another organism, and not in the table's order.

Column: cells-10-00555.nxml--Unnamed_0
Caption: 85% amino acid identity to βARK, with the kinase catalytic domain being 95% identical (**Table 1**)  Amino acid homology of human G protein-coupled receptor kinases (GRKs)GRK1GRK2GRK3GRK4GRK5GRK6GRK7
Genes (7): GRK1 GRK2 GRK3 GRK4 GRK5 GRK6 GRK7
